Paper: PMC12285138 (part 2 of 3)
Gene lists read by software from the paper's tables and supplementary files (Rummagene). Names were converted to human gene symbols, whatever the organism studied; row order is not kept.

Column: 13059_2025_3667_MOESM3_ESM.xlsx-PANC-1-Unnamed_4
Genes (777): RPS27L, DGKA, ACOT12, ETFB, CD14, RPS15, COX6C, VGF, INPP1, SPATA18, LRRN2, IFI27L1, FZD9, FGF1, ANKRD6, MSX1, ST8SIA4, OTULINL, NDUFS5, POLH, INKA2, CCDC71L, ORMDL2, BABAM1, TGFB3, DRD4, CES1, EPS8L1, RIN1, SLC38A4, SLIRP, SFRP1, CST3, PANX2, ELOB, CAMK2A, FAM89B, SELENOW, TMEM121, BCL2A1, SPRYD4, IL17RC, LYPLA2, QRFP, PTPRU, DHRS2, TMEM98, COL22A1, CCDC90B, PPP1R3G, ANKRD39, MAST4, TIMP1, C12orf57, CNTNAP3B, SPAG4, NPR3, S100A3, RPP25L, RIMBP3B, IGFBP6, ELP5, PITPNC1, CA9, DRAXIN, ADM5, B2M, PRCD, ETV1, ID3, DSC2, SKA2, ESAM, DAD1, HRAS, TMEM160, ECM1, MZT2A, ABHD4, GCK, TRIM22, H2BC11, ASGR1, KLF2, EFHB, PHYHIP, FAM241B, RHOH, SNCG, HIC1, CXCL6, MVB12A, SERPINB8, CD40, METRNL, BCAP29, CSNK1E, GBGT1, VPS37D, SYT17, TNFRSF10A, ZNRD2, DNAJC18, CERS1, H2AC6, GABRB1, TMEM191B, HSPA2, SGIP1, RPS19, HES2, PEDS1, FOXO6, ZNF563, TSPAN6, GZMM, VWCE, TNS1, PFN4, CAMK2B, GPX3, OLFML3, S100A16, SOX21, ARHGAP22, ARLN, INHBA, SOBP, NDUFA11, FBXO32, TMEM59L, COA3, EBI3, RAC2, IL32, DNAI3, EIF4EBP1, ZFPM1, ARHGDIB, CATSPER1, DNAJC5B, NR4A2, RPS21, MYEOV, PET100, RABAC1, BDNF, TMEM191C, RPS15A, ANXA2R, SLC52A1, PARM1, CLMN, SIRT4, DACT2, NDUFA3, LY6K, ANGPT1, TNIK, EMILIN1, RPS9, FNDC11, TBC1D10A, GADD45G, LDHB, SCARA5, CYTH4, SCD5, HEBP2, APOBEC3F, POLR2I, RALGDS, NKX6-2, FDXR, C11orf96, PLCXD3, DEDD2, LCAT, BRINP2, COMTD1, FAM110A, VSIG1, ITPKA, TUSC2, HSPB1, SYCE1L, MMP10, GPX1, NDUFS6, TNNI3, MT1A, ZNF385A, UQCR11, PABPN1L, RNF19B, MCF2L2, SDF2L1, TMEM158, ST14, OTUB2, LHX3, DEPP1, CD300C, UBALD2, ANKRA2, MXD1, RNASEL, S100A13, METTL26, H2BC8, MED12L, LRRC15, CD55, LSM6, PXYLP1, RASGRP3, RNF144B, PLAC8, CYSRT1, FAM110B, ATP6V0A4, USP6, MSX2, EMG1, APOD, P4HA2, CD70, ARPC1A, GAL3ST1, FKBP1A, ZMAT3, ISCU, GPR3, SPATA12, PADI3, PDLIM1, ATP5MK, CCDC200, INSYN2A, BTBD19, PPM1N, NEDD8, FUOM, ENDOV, IFT27, BBS1, VKORC1, APBB1, COPS9, CLDND2, TMEM40, RINL, FNTB, LEF1, ZNHIT1, SMPDL3A, CRTAC1, FAM24B, KCNF1, ALDOC, COMMD6, PTGER1, SNORC, AMH, CALB2, MMP28, CIAO2B, C10orf90, BLOC1S1, NOG, BRK1, IRX3, FOXL1, TMEM86B, LAT2, SDHAF2, CFAP96, TMEM81, SNCB, ISG15, SQOR, TF, CARD19, EFNA5, BATF2, MZT2B, UQCRQ, MISFA, CDIP1, MMP24OS, PPP1R3C, OSCAR, NECTIN4, RGMA, ZNF219, SMIM29, MCRIP1, C17orf67, ARSI, FHOD1, LGALS1, H2AC20, NINJ1, SMOX, BCL7C, ATP5MF, SERPINF2, LGALS7B, EMP3, MAP1LC3B2, DNAJC17, RPS12, MREG, RNF7, TRIAP1, CIB1, CYBA, MUC12, SRA1, GUK1, GSTO1, STC1, PDZD7, TMEM171, FLRT3, NDUFA9, ABTB1, CNBD2, TRHDE, AAMDC, S1PR2, CTF1, NOSIP, EID2B, PARL, GAL3ST4, LCK, FAM229A, IFI27L2, KLRG2, GPR162, DSC3, DPEP1, NDUFC1, CAPN8, NDUFB2, ZNF79, IGFBP3, TSLIG3C, LACC1, NRGN, HSPA6, NLGN1, NDUFAF8, DORIP1, GNB1L, ISG20, BTBD16, DPYSL4, IRX4, BNIPL, GRIN2C, ULBP2, RNASEH2C, RPL24, PROCR, CSNK2B, PERM1, WFDC2, SCG2, EFCAB8, RAPSN, MOCS1, ID1, SLC5A11, MMP23B, DMRTA1, VAX1, MBLAC1, GJC2, TNFRSF10D, EFCAB10, PSMA1, YBEY, NPAS1, RPL35, RNASEH2A, RNFT2, H2BC14, HES7, DRAM1, CHRFAM7A, SEM1, VPS33B, HAS3, ZBED8, SHLD1, FES, FKBPL, NMB, PODNL1, IP6K3, NENF, TENT5A, PSMB10, DES, MYO7A, SELENOM, HEY1, CCDC184, RPL34, CHLSN, CD83, TXN, OXTR, CST1, SULF2, CEBPD, DEXI, ROMO1, DHRS9, RPL36, TNFRSF10B, PPP1R35, FILIP1L, KRT81, GJA1, SMAGP, COPZ2, ETV4, BEST3, GOLGA7B, WFIKKN1, MISO1, NDUFB8, QPCT, RIBC1, SH3BGRL3, COMMD3, RABGGTA, KDF1, PKIB, GLRB, MXD4, NPTX1, CLEC2B, PGF, SLC11A1, MED30, SMDT1, RPL27, SRPX2, PGPEP1, UBA52, KANK3, AGR2, ZNF185, MSL3B, SELENOK, TMEM256, CHCHD7, FGFBP3, NICOL1, TMEM132E, CLP1, RAET1G, ZNF540, RPL37A, POLE4, CHD4, DYNLL1, GPSM3, WNT16, DMKN, MYMX, TMSB10, CADM2, SRPX, APOBEC3G, GDPGP1, BCL2L14, SHF, AOPEP, STX10, CHD9NB, SPACDR, PRSS3, GTF2IRD2, NSG1, REEP2, DNPH1, CXCL1, LRATD2, NKAIN3, TXNDC17, CAPN11, CCDC157, KLHL13, WSCD1, PHLDA3, H2BC4, ACYP1, ANKRD34A, RGS2, NAA80, ARL6IP4, TNFRSF10C, UBL5, PIN4, KCNK10, ADAMTS7, PDE4B, KCNK7, BRSK1, DYNLT2B, CYGB, SSR4, LRRC75B, KCNE5, POU3F1, ARRDC3, NDUFS8, NDUFB11, ARL4D, MUC5AC, HMGA1, JTB, AEN, ANKRD46, GPM6B, ARSK, GABRA4, SDC2, NGFR, SPATA24, GPC4, F2RL2, FEZ1, ITGB8, GIPR, CYB5B, CCDC89, LHX4, CIMAP3, SMIM32, TP53INP1, SIGLEC14, CCS, NDUFC2, ADGRF1, RPS20, BAX, PCDH15, L3MBTL4, MAP7, MTMR8, TFPT, SESN1, UQCC5, TMEM200C, BMP2, ID2, MSS51, ZNF747, TMEM208, MRPL52, DDB2, BIK, RPLP2, CDKN1A, FAAP20, RASD1, ARPC4, TMEM238, FNDC4, APOBEC3C, HES1, WNT11, BORCS8, WDR54, PWP2, AURKC, ACP6, BCAN, PRSS12, STAB1, KRT32, PLAUR, PSMB3, MAPK15, ACTA2, REX1BD, CRH, TP53I3, JOSD2, ASB2, SERF2, S100A11, PLK3, ACVR2B, GNG11, FAS, RNF128, GDF15, TMEM258, ANXA1, TPPP3, PMEL, TNNT1, AKNAD1, SYT5, MISP3, IGFBP2, SEC14L2, TSTD1, CENPW, SYNE4, WDR45, SLC25A45, FKBP8, CALY, TRIM21, PPP1R1C, KRT7, MAP3K7CL, LGALS7, TRNP1, RGL1, UFD1, TNS4, SLC25A53, H1-2, KPNA7, PHLDA2, BLOC1S2, RXFP4, ASTN2, MGST2, OST4, GMFG, CNIH2, SERTAD1, CD9, POMP, FOXQ1, DUSP5, SEC61G, SPACA6, QTGAL, PLAAT1, FBXL15, IL20RB, TM2D1, CEACAM19, DNTTIP1, PCSK1N, ASGR2, EDA2R, CYP1A1, TFPI2, SOD3, RNF181, PLEK2, WDR88, MRPS6, TCAF2, CDKL4, COL5A3, TPGS1, CDH17, INPP5D, BBC3, DYNLRB1, FOXD1, NAT16, ENPP3, AGER, CD79A, SFT2D1, CYFIP2, S100A2, PIGH, MUC2, DCP1B, CITED4, CDKN1C, GLYCTK, BLID, FAM13A, PSMB6, IER5, CDC42EP5, ANKHD1, FAXDC2, KCTD19, NAP1L5, TMT1B, ANGPTL4, OCIAD2, CXCL8, TBXAS1, PRRT1, NOPCHAP1, IL27RA, MAPK13, RBX1, PLAAT3, CUTA, TRPM8, PSENEN, CGB7, PMF1, FANK1, PYCARD, SPDYA, SPATA7, PHPT1, S100A5, RHOC, TLR6, ANKAR, TTC9B, SPOCD1, SMCO2, ATP5IF1, RRAD, IL33R, C8G, CHRM3, ERCC1, TNFSF9, ANG, ATP5MJ, IL17RE, ABHD14A, GNG4, PPM1D, THBD, NKX3-1, H4C3, HBQ1, NME1, FRRS1, ACAP1, ELAPOR1, TMEM141, TCEA3, STARD10, EFNB1, NEFM, TXNIP, SLC27A5, BTG2, EIF4E3, SF3B6, LRRC25, FAM3C, TPBGL, NEK10, TMEM223, IKBIP, NDRG1, PPP1R14B, CADM1, MDM2, AREG, TMEM92, SOCS1, PPP1R14C, MORN2, DYNC2LI1, FBXO22, CPNE4, TNFRSF14, UPK1A, FXYD5, HS3ST1

Column: 13059_2025_3667_MOESM3_ESM.xlsx-PANC-1-Unnamed_5
Genes (916): GARNL3, FGFR2, KLHDC7B, SLC35E2B, RAB39B, TRIM66, CD160, AMOTL2, GPRIN2, TPR, ATP11C, TNS3, TMEM47, DDI2, CD302, NCR3LG1, SNED1, CKAP5, SLC6A9, GPR137C, SH3RF3, SMAD6, SMC4, OTUD6B, VPS13A, LIMS2, ERO1B, MDGA1, TMEM140, CNTNAP1, RAB23, SPDEF, XPOT, MDN1, ESRP2, SLC26A2, MYOF, TTYH2, F3, RGS5, PCDHA11, NFATC3, VTN, ATP11A, RAPGEF2, VPS13C, ABCC4, TIA1, SMARCD3, BCAS1, SLC52A3, POLQ, SMC1A, NOS1AP, SNCA, LGR5, WT1, SCAF8, SCARB1, MAP2, ITPR3, NLN, CCDC85C, SEMA3C, TMEM131L, DSCAML1, BCL9L, ATP2B1, GATM, DOCK11, TFRC, UNC13D, L3MBTL3, WNT10A, LMBRD2, DHH, FCGBP, STN1, SOWAHB, SLC12A8, EPB41, PCDHA12, ZBED4, ZNF678, ZDHHC23, ATP1A1, SHROOM3, BTAF1, ALPP, DUSP2, ARHGAP18, PCK2, CTHRC1, CLCN4, SPIN1, PIM1, MUC16, ANKRD28, ANAPC1, LPIN2, VARS2, APCDD1L, SLC4A7, MYO1B, ZDHHC11B, ZYG11B, TOP3B, NOP2, TMPRSS2, TP53BP1, ARAP2, NPIPB12, CLCN7, NECAB1, SEC24C, RCSD1, SYNPO, KTN1, CYB5R5, CENPE, RNF213, COBLL1, DZIP3, ZFYVE26, CHURC1, NOMO2, OASL, SEC16A, CHDH, SYT15B, MSH5, CLCN5, SCD, MET, GPR155, ARHGEF17, TSPAN18, LARP1, NOTCH2, TET1, CEP290, TTF2, UTP20, PATJ, IGSF3, DMC1, CRYBG1, MTOR, SRGAP2B, MEX3B, CELSR1, NOP9, ITCH, PDZK1, ZNF862, MYO9A, RALGAPA2, ZBED3, EDIL3, PCDHA13, BLTP2, EPG5, JPH3, NUPR1, PMS2, TICRR, FSTL1, ATR, NOTCH2NLA, REV3L, ABCA13, HECTD1, TTC28, CFAP126, NID2, MLLT6, PCYOX1L, AHCTF1, FHOD3, MED13L, CMTM4, TUBB2B, LPCAT2, DNAJC11, CDK15, EPHA10, LRRK1, C10orf143, LTBP2, TPCN1, FNBP1L, MYLK, BMP5, FADS2, IDH1, RUBCN, VPS13D, MCIDAS, EDARADD, GTF2I, SLCO4C1, FRRS1L, DSP, LOXL4, SLC12A7, FSCN2, KAZN, KLF11, BGN, BCOR, PTGFRN, TBC1D2B, KIF14, NPC1, RAI1, CEP192, CPS1, TRIM2, CREB3L1, NEMF, APOL6, BEX2, DENND11, POLA1, RERE, SCNN1A, GLI3, MRTFB, CHD9, CEP126, HOXC12, PKD1, NUTM2E, ART5, ITGB4, TOGARAM1, AFAP1L2, PHLDB2, ZNF780A, MKI67, EDC4, MYH9, SMO, ANO5, ARHGEF26, ADSL, SNRNP200, MAP3K15, TXNDC16, LAMB1, INSR, NOC3L, NPIPB4, ANK3, RNF169, FOXA1, PI4KA, CACNG4, CDCA7L, DDR2, HMMR, JMY, SPG11, TSHZ3, PDE5A, LAMA3, CD69, TFAP2C, PIKFYVE, NUP210, LRRC14B, BIRC6, HUWE1, IFITM1, EGR2, MIB1, SSTR5, HMG20A, NBEAL1, ZNF605, CDH3, MTARC2, TCF12, MYCBP2, CLIP1, RIPOR3, PEAK1, TFCP2L1, DDX47, TNS2, SRCAP, BMF, TLCD4, ALG10B, RAMP1, SPTBN2, SCARF1, CDH1, CDKL2, PIK3C2B, HTR1B, TYRO3, ZNF710, FSBP, ASH1L, C14orf132, ANKRD1, NR0B2, TJP2, ATP9A, SSC5D, NUAK1, LYST, CCM2L, TMEM170B, DOP1A, CRYAA, HERC2, ERMP1, TASOR2, RAF1, LRPPRC, DHFR2, MRPS5, MITF, ULBP1, EPB41L1, RAPH1, BRPF3, SEMA5B, EIF4A1, PDPR, TAOK3, TRAPPC10, CEP72, GEMIN5, LRIG1, PIEZO1, ANKRD50, NBPF8, COL26A1, PEG10, SP6, TUB, TINAGL1, HEG1, SETD2, CREG1, VASH2, MUTYH, FBXW8, CEP295, WDHD1, POTEE, WDR35, EGLN2, ZBED6, WNT5B, C6orf89, CBS, IGDCC4, PRRC2B, SYCP2, VPS8, EPB41L2, CRIM1, ASAP1, TBC1D9, ADCY3, EGFR, PTGR2, PFAS, SEMA3F, RAD50, CACNA1D, CSPP1, AFF3, ERMAP, KRT80, USP54, ADAMTS1, NALF2, DENND4C, DDX60, ZNF66, PRICKLE1, SBF2, ZSCAN23, MACF1, THSD7A, ANKRD52, RHPN2, LAMC3, MICAL3, SORBS2, ADD3, PTPN13, TGM2, ANKRD36, ARHGEF10L, LPCAT3, CDH18, ARHGAP26, MGAT2, LRP8, PCDHB8, RAPGEF1, KICS2, LAMA5, EFEMP1, AHNAK, ABCC3, FAM181B, WNK2, CHST11, MYRIP, IFIH1, CDC42BPB, PCDHAC2, MALL, ZCCHC14, SLC16A2, PKP2, AGAP6, UTRN, PRKDC, KIF21B, KIF15, DYNC1H1, DLG5, ESYT3, C7orf57, CHD7, ZNF518A, WDR27, PLCE1, COL3A1, RAB17, FLG, DOCK9, PIK3C2A, UNC5C, TEP1, NHSL3, AHNAK2, DNAJC13, SMIM10, SPTAN1, HHIPL2, RAB11FIP1, IQGAP3, NEO1, PCNT, NXPH2, ASNS, MCM2, GLI2, NTN4, BLTP1, ABCC1, VPS13B, EIF3A, THBS1, L1CAM, LIPA, FAT4, FOXS1, CSPG4, MIDEAS, G6PD, SAMD11, RAB11FIP4, SLC6A6, TEAD1, PLIN4, NEURL4, LINGO1, AFG3L2, MPDZ, CHTF8, HERC1, SPINT1, LDLR, SCNN1B, IL34, LPIN1, INHBB, ZNF793, SLC26A1, SHISAL1, DYNC2H1, SZT2, RAVER1, C5, PRRT1B, PTAR1, SMCR8, SLC22A5, DLX6, GSE1, SQLE, PTCH1, CASP8AP2, SMG1, TTN, SEMA3E, DLC1, TCF7L1, KNTC1, IBTK, DZANK1, SPEN, BANK1, RASGRF1, PCDH1, ZMAT1, USP37, SCNN1G, USP24, TRPM7, MEGF8, ASPM, DPY19L3, FN1, MGAT5B, LIMA1, PPARGC1B, FZD4, MBP, HECW2, PTGIS, CCDC88C, DRD2, HOOK3, LIFR, HPS3, SREBF1, FOXO1, KMT2A, A4GNT, DOCK10, SLC1A4, SLC9A3, BAHCC1, PPM1E, ESRP1, WWC2, PPP1R1B, TPH1, SHTN1, TMEM123, GCN1, PRP4K, SYNE2, MEGF6, ZC3H7B, NECTIN3, POTEF, PLEKHN1, CYP27C1, UBR4, PHF6, SMARCC2, ATP7B, CMTM1, CYP51A1, RHOBTB3, ZCCHC24, NHSL2, MXRA8, IGF2R, KCNC1, MTSS2, ERBIN, IGF2BP3, THSD1, RIC3, MAP3K20, TLN2, GIGYF2, GON4L, KLF13, SMIM10L2B, PPM1H, ACSL3, MED14, ALDH1L2, CRYBG3, WNK1, C1orf50, SEC31B, CAD, ZNF525, HAUS6, CSGALNACT1, ICE1, EFHD1, TOP2A, THSD4, FAT1, NUP188, MSH6, AHCYL2, CDS1, ATP7A, ARHGEF6, WWC3, FANCB, MTCL2, SH3BP5, SLCO2A1, TBX15, FADS1, TSTD2, ANTXR1, MDC1, ZSCAN12, NNT, FLNB, ELF3, SON, SETDB1, ZNF25, ARHGAP5, ZKSCAN1, MYO18A, ADORA1, LSS, WASHC4, UBE4A, ARNT2, ATM, MYO5C, ICAM1, COL12A1, ATP8B1, CLIC4, GRID1, AARS1, FKTN, PER3, TGFBR3, PPL, FLNA, ATG9A, TANC1, BAZ1B, FRMD3, STAG1, IDI1, FNIP2, LRRC37A2, ANKRD36C, HSPG2, ZNF217, SNRPD3, PRSS53, SUSD2, GRAMD2A, DMXL2, SH3D19, TMEM26, ABHD2, NFAT5, OSBPL6, WNT6, LARGE1, STAC, DNAJC14, SLC35A3, CORO2A, TRRAP, MSMO1, IFIT3, STBD1, TET3, SLC25A30, SREK1, DOP1B, KIF5C, SLIT1, PALLD, HOXA13, CDC42BPA, COL4A2, AFF4, LONRF2, SPTBN1, KCNK3, HECTD4, ARHGEF10, SEMA3G, URB1, VWA2, BPTF, PAN2, RIF1, SELENOI, NEBL, MGA, GNAZ, HEATR1, MCAM, STARD9, RBBP4, BRCA2, KIRREL1, ACSS1, BUB1B, ZMYM2, YY2, EXPH5, REL, RPS6KA2, E2F2, RBP1, LOC131768270, ABLIM1, ZNF649, TMC5, PKD2, DHCR7, SLC44A4, CDYL2, SREBF2, CDV3, DNMT1, KREMEN1, PAQR8, USP34, SACS, LOC122526780, TGFB2, QKI, MFSD6, MYLK4, CELSR2, BMP8B, TBCE, ZNF318, PRPF8, RPRD1A, MYSM1, CCDC88A, PPP2R2B, EXOC6B, CHML, DHX33, PDCD11, SCART1, FGD6, TIMELESS, NCOR1, PKN2, RNASEH1, ACE, VCL, COL11A1, COL5A1, FLI1, MCM3AP, SLC39A14, CDK5RAP3, PPM1L, MTUS1, BOD1L1, USP28, ENTPD1, ZHX3, ERCC5, LAMP3, EFNA2, INAVA, BDP1, ZC3H6, LRBA, NFATC2, ALX4, ST6GALNAC2, COL7A1, DHCR24, SLC7A8, HIP1, JPH2, NPIPB3, CACNA1H, POLE, TMTC2, TSPAN8, SRRM2, DTX3L, NKTR, SEMA3D, NBPF26, ACACB, UBP1, MRC2, ZNF770, OLFML2A, TEX15, SAMD12, PILRB, FOXN3, ANKFY1, CFAP97, MMP2, ATP10A, GPR161, ZNF551, SDK2, TNFAIP2, UBR5, NTN1, ARHGEF12, SPARC, DST, SOX8, BRCA1, OPHN1, HLTF, NUP160, IQCK, OGDH, NOTCH2NLC, SOS2, ACOXL, DCHS1, ZNF704, SARM1, STARD8, PLEKHA7, FASN, ITGB3, NOMO3, KIDINS220, ADGRG2, LGR4, PHIP, RAD9B, DCAF7, SPIN4, FAAP100, FHIP1A, RET, NAV2, MCOLN3, ZNF609, RPS6KA3, SLC7A1, CEBPZ, PLXND1, NTN3, HDAC6, AKNA, NIBAN1, ASB4, HAS2, TNC, TMEM63C, MTCL1, ANKRD18B, CNOT1, ANKRD12, PPP2R3A, LLGL2, PHKA2, ECEL1, NDST1, SMCHD1, MMP24, PLEKHG4B, NHEJ1, RBL2, MED1, SIPA1L3, CLOCK, EGR1, MBTPS2, SLFN5, ABL2, CENPF, PRDM1, ACAD11, MYBBP1A, VWDE, RASA3, ARID4B, ITGAV, TP53I11, PRRC2C, NPIPB13, SLIT3, COL5A2, CRACD, CCDC8, ACACA, LRCH4, XKR7, FANCD2, KIAA1671, GPRC5B, CGNL1, PTGS1, THOC2, PDXK, EGLN3, SMG6, TNPO2, CCDC191, FFAR4, SHPRH, ROBO1, NKX6-1, PAG1, PFKFB2, GNAO1

Column: 13059_2025_3667_MOESM3_ESM.xlsx-PANC-1-Unnamed_8; 13059_2025_3667_MOESM4_ESM.xlsx-ESO51_vs_R273H_UP-Unnamed_3
Genes (706): HDX, CADM2, RRM2B, PCLO, IDS, TMEM59L, BBC3, KLF8, DMRTA1, SYT17, CDKN1C, APAF1, PTPRU, CDK5R2, FRZB, BDNF, TNFRSF25, ILDR2, BAX, ADAP2, FDXR, KANK3, NLGN1, SYNC, TNFRSF10B, INPP5D, CDHR2, REEP2, TRIM21, GRAMD1C, PERM1, TMEM8B, LPIN3, GPX1, BLOC1S2, SRA1, RRAD, PLK2, SLC25A45, CES2, SASH1, ZFP92, ABCG4, CMBL, EID2B, MYL5, CFAP57, DORIP1, RIN1, FLRT2, SBSPON, GADD45G, C22orf23, EDN1, ACTA2, CCDC89, ARRDC4, EOMES, DNAJC18, P2RY6, LOC128125822, VGLL3, SULF2, KCNK10, HSD17B14, GLS2, NPR3, CEP170B, GRHL3, ADAMTS16, IDUA, CDKL5, SLC44A5, SYN1, TPPP3, TNFRSF10D, SMTN, MXD4, CYBRD1, MYO15B, DHRS2, NINJ1, SCG2, PLK3, WNT4, SCN3B, IGSF10, SPEF1, MIMS2, CDKN1A, DOCK3, APOE, TLR2, LYNX1, TGFB3, PYCARD, TAP1, SCX, PODNL1, CCDC90B, FBN1, ITGB8, APBB1, ZEB2, SESN2, MOCS1, FLG, ZFHX4, DYNLT4, CCDC68, NTF4, PANK1, GAMT, ZNF493, PKDCC, EPN3, PLA2G4C, RALGDS, BTBD8, MAML3, AKAP12, H2BC4, SYTL5, TM7SF3, GRIN2C, BTBD16, KLHL13, TRHDE, DIPK1A, ADAM33, SELPLG, DMKN, POU3F1, GRIN3B, TCEA3, DRAXIN, KITLG, SHANK2, ST14, VWCE, TMEM200C, TGM1, NR4A1, AIFM3, TMEM40, RGS2, APOBEC3F, SOBP, NDRG1, PSD4, PID1, GPR162, ZBBX, DNAH10, FAM110B, NOPCHAP1, SPRED3, MR1, MUC2, PPP1R3G, AEN, PVRIG, MAMDC2, SLC60A1, CFAP300, IFI27L2, MTURN, INSYN2A, ESPN, SIGLEC14, MAPRE3, EPHB1, RHOD, TMEM52, OTULINL, GMFG, OTUB2, EPHB3, TRIB1, SHF, SOD3, ARMCX1, ADAMTS13, ALOXE3, MEGF11, ABHD4, TM7SF2, HBQ1, MOAP1, TVP23C, TLE4, SGIP1, OST4, RAPGEF5, TCAF2, MRPS6, KLLN, ZFP2, EBI3, COL4A5, FAS, RAPSN, ZDHHC22, TGFBR1, SUSD6, DCP1B, SEC14L2, CGB7, ITGAM, PHPT1, ARMCX3, GDF15, SLC2A12, TP53I3, CALB2, DAB2IP, ZNF596, ZAR1, CNTN2, PKP2, ABRACL, ULBP2, MYZAP, DQX1, SFN, BMP7, SYT1, NAP1L5, PLEKHG5, CAMK2A, FNDC11, LRP10, VPS37D, LAMC1, WNT11, DSEL, CHST2, FRMPD2, KALRN, GAL3ST1, LACC1, PGPEP1, EFCAB10, SLITRK6, FBXO32, PPFIBP1, TIPARP, SRPX, TNIK, ZNF337, TNFRSF10A, IGSF9B, CAPN12, AUTS2, RNF144B, ERCC1, MARVELD1, TSPAN6, DUSP8, ACP6, CLSTN3, SAMD15, ZNF488, FANK1, KCNF1, KRABD3, DSE, TEX9, SLC22A17, SMIM10L2A, ABCA1, ADGRL3, CFAP74, ANKRD6, BTG2, TIGAR, KLF14, EFCAB8, MAPK15, IGFBP3, HIC1, EPPK1, VSIG1, KRT32, IQANK1, SPATA7, RFLNA, PLEKHG1, CYP1A1, ACER2, PRKX, LHX3, MMP23B, DGKA, GOLGA8N, MYO7A, DEF6, BLVRB, YBX3, RTL5, CLUL1, MAN1A1, SEL1L3, ADAM19, KNDC1, SHC2, PCDH15, PLTP, ITPKC, GNAI1, LRRN2, PALM, NACAD, H2AC11, ZFHX2, H1-2, PPM1D, MAMDC4, NR4A2, NEFM, DRAM1, MVP, NYNRIN, FBXW7, KREMEN2, PLEKHB1, XKR6, ZNF219, RINL, MICALL1, AXIN2, VCAN, SH2D3A, LAMB3, MAP7, ZNF79, POLH, GLTP, CLMN, PPP2R5B, ARHGDIB, SNORC, IKBIP, FOXO4, SECTM1, PLCXD2, MAST4, ADAMTS7, RP1L1, FAM43B, ASTN2, SOX2, FNDC4, DDB2, SERPINE2, CADM1, MRAS, KANK4, DACH1, PIPOX, GDPD5, PPP1R3C, TBC1D10A, KCNB1, CFAP96, TIMP3, TMEM98, SERTAD1, MMP28, ISCU, DNAH3, DEPP1, TPPP, MSX2, STC1, YPEL4, EI24, ENOX1, RASD1, NFASC, HES2, EFNB1, SWT1, GJB3, S1PR3, ATP8A2, HDAC9, NTS, LRRC15, PHLDA3, GATA3, KCNJ11, CRH, MARCHF2, CYFIP2, BLCAP, TNS4, CES4A, CST3, CARD6, KIF13B, ETV7, ZNF630, PCDH9, KCNA7, GUCY1A1, CALCOCO1, GMPR, ZNF563, MAP10, DNAJC5B, TNFSF9, LY6S, DPYSL4, RGMA, ANO9, THBD, HS3ST1, LDLRAD2, CPA4, NADSYN1, HAS3, TSKU, MMP1, GMIP, UNC5B, EMX1, EPS8L2, PRRT3, PLEKHA6, MAGEE1, OXTR, CBLN2, TSPEAR, ADGRA2, ANK2, NEGR1, BMP4, H2BC6, WFDC2, BIK, ALS2CL, MAPK13, DSC2, PGF, NABP1, TRIAP1, PMAIP1, NAT16, TMTC3, SNX21, TMEM63B, SYT5, P4HA2, ARRDC3, PTCHD4, KLHL34, SERPINF1, ZNF423, UPK1A, BEX4, FKBP1A, ZMAT3, TINCR, NTN1, TMEM151A, TENT5A, SLC25A42, CCL2, BCL6, ATF3, H2BC11, SLC52A1, SYTL2, TMEM92, PRSS12, CACNA2D1, OSGIN1, FEZ1, ARFGEF3, GJD3, LRRC75B, FLRT3, GALNT16, RABAC1, PPP1R14C, HCN4, SFRP4, GFPT2, RPS27L, NEK10, ABCA12, IL12A, KLHL30, TRO, CEACAM1, KLF4, ID2, COXFA4L3, PTPRM, DSC3, PPM1J, SRGAP3, GABBR1, ANKRD46, NKAIN4, CPNE4, LRP1, PLXNA2, FADS3, WNT9A, LRATD2, NCAM2, CIMAP3, RGCC, CYGB, PDE4B, CXCL1, SLFNL1, XPC, HSPA6, ACSS3, NHS, APOD, CALD1, FGFBP1, APOBEC3G, MC1R, ADHFE1, NATD1, IGDCC4, COL27A1, BICDL2, HES1, EDA2R, PTP4A1, HDAC11, GABRD, CYSRT1, KLF2, CDIP1, ATOSB, FOXJ1, MAT1A, CNTNAP3C, NECTIN4, SH2D2A, MSS51, CCDC184, SCD5, GAL3ST4, H2AC20, PLCD1, CHRM3, ID3, H4C8, H2BC8, TTYH1, SPATA18, TNFRSF14, ZNF804A, GIPR, H2AC6, CRACDL, PHLDB3, GJA1, RHOH, CYS1, CD55, MT1A, DOCK8, CORO6, SUGCT, ANGPTL4, BTBD19, CAMK2B, RPS6KL1, HHIPL1, PIK3CD, BMP2, MARCHF4, KLF5, FILIP1L, CDH17, PLPP3, RNASEL, PARD6G, CPE, COL9A2, TSLIG3C, FOXQ1, GPC4, C1QL3, ITIH5, IGFBP7, NOTCH3, PBXIP1, TMEM63C, CARNS1, TRIM3, AMN, NTPCR, ZNF540, MDM2, APOBEC3C, TTBK1, METTL27, RGL1, USH1C, APLP1, GRIP2, SPOCK3, PPP1R9A, WDR88, INPP1, TP53INP1, TCP11L2, JAK3, MCC, AANAT, MDFIC, GRAMD2B, UNC13A, CDH10, MED12L, GSTT2B, ANKRA2, ISG20, PLCB4, RETREG1, ABCA4, PLXNB3, RNF19B, PNMA6A, YPEL2, BTN2A2, CEMIP, DNAI3, IL32, PROCR, SLITRK2, KIRREL2, GPX3, FSTL4, ENC1, TMEM171, CYB5B, PCSK1N, SESN1, NSG1, CARMIL1, PRSS51, SCN4B, ZNF441, ASB2, SBK1, RABGGTA, ZFPM1, SLC5A3, NOVA2, GLIPR2, PRKAB2, TRIM22, DUSP5, MUC19, TRIM32, CAVIN2, FBXO22, CHD9NB, ARHGAP22, CEP85L, INKA2, KSR1, AURKC, TMT1B, ARC, NDRG4, TEAD3, CREBRF, CNTNAP3B, ADGRB1, TAFA2, PLCH2, ZNF385A, GOLGA7B, ROM1, XDH, PNRC1, HHAT, TRANK1, IL27RA, TBC1D2, ZNF185, PSTPIP2, HAP1, ABTB1, TRPM6, MYCBPAP, ARVCF, H3C6, RAB3B, OSBP2, H2BC5, H2BC21, ANKRD35, ADAM23

Column: 13059_2025_3667_MOESM3_ESM.xlsx-PANC-1-Unnamed_9; 13059_2025_3667_MOESM4_ESM.xlsx-ESO51_vs_R273H_DOWN-Unnamed_3
Genes (519): IQGAP3, FOXM1, CPAP, CDC45, NOS3, CCDC150, GINS2, RADX, HASPIN, TOPBP1, POGLUT3, WNT5B, TFRC, CDCA5, TMEM26, PFAS, ITPRIPL1, UNG, KIF23, METTL4, SLC1A4, ESCO2, C5orf34, HHIPL2, BEND3, TK1, H2AZ1, INCENP, USP1, BGN, PRIM1, ANKRD18B, SCD, PTTG1, DIAPH3, KIRREL1, GPR137C, ERCC6L, BMP5, APCDD1L, SACK1D, PKMYT1, THSD1, RDM1, CCNA2, RHOBTB3, CENPK, SKA1, SHISA2, UNC13D, TICRR, SLFN13, POLA1, SUV39H2, PIF1, MKI67, SGO1, CENPV, CDKN2C, TCF19, DRD2, TYRO3, JADE1, FADS1, FSBP, CDC25A, C7orf57, MYB, GAS2L3, SLC7A1, SPIN4, MSH2, WT1, CDC42EP1, SKA3, HAUS8, AFF3, MCM3, SMC1A, MIS18A, CIP2A, THEM6, KIF4A, DSCC1, GTSE1, GINS3, FKBP5, VRK1, LIPE, TGFBR3L, TMEM209, RTKN2, SEMA5B, MTBP, FANCI, HAS2, CCDC15, UBE2S, KLHDC7B, POLD1, STOX1, CHAF1A, CENPH, CCNB2, CHEK1, FGF5, KIF24, SMIM10, MTFR2, SEMA3F, XRCC2, TPX2, KRT80, MCMBP, COL26A1, RCSD1, EXOSC8, CENPQ, ASPM, TRIB3, TMEM220, CDCA3, HAUS3, RBP1, BRCA2, CCDC138, DLGAP5, PDE5A, LFNG, LRRC14B, CDCA7, TIAM1, ACOXL, CDK15, SPTBN2, NEK2, AIF1L, CDC25C, PDXK, PSRC1, SLIT3, ZWILCH, GPRIN2, LRR1, RAD51, DCHS1, CEP152, AURKA, C4orf46, GMNN, EGLN3, KIF18A, TRAIP, RUMY4, CEP128, MCM10, E2F8, ITGB3, MSI1, IL34, TUBA1B, POLE2, CBS, MTARC2, ZNF85, FANCB, MCM2, KLHL23, SMC2, SCMH1, MCIDAS, PLK1, ADCY3, SHPK, ARHGAP11A, SPC24, TRIP13, KDM4D, NCAPG, PTHLH, TTF2, BORA, PRC1, HROB, CDH1, KIF14, AKNA, MBOAT1, LOXL4, PHGDH, CCDC18, PCLAF, CDCA2, DNMT1, ASB4, USP37, TACC3, RFC4, CLSPN, SPAG5, HADH, GINS1, HAUS6, OIP5, FEN1, H2AX, RNF157, MSLN, PMP22, PLK4, HMMR, RUMY2, ZNF367, IFITM1, C9orf40, DEPDC1B, RAB20, ORC1, RFC2, SKP2, LONRF2, STIL, NCAPD3, PAICS, MYBL2, RECQL4, PRRT2, ALX4, ASF1B, CENPM, PRELID3A, PRRT1B, RFWD3, RBBP8, BIRC5, NRM, POLD3, MDC1, ZGRF1, E2F1, ZSCAN12, DDX11, EBP, POC1A, TMPO, CKAP2, LMO4, C1QL1, SNRPD3, KNSTRN, DYNLT2, ANLN, MIS18BP1, ZWINT, PPM1E, CCNB1, RFC3, CCDC8, RACGAP1, TIMELESS, FANCA, TONSL, DLX6, HMGB1, NDC80, PARP2, LONP1, YBX2, CDC7, EFEMP1, TNFAIP2, CEBPG, CMSS1, DBF4, GSTCD, FFAR4, PRIM2, RFC5, CEP78, FANCG, SUV39H1, NXPH2, TECR, TROAP, PBK, CREB3L4, NEIL3, ARHGEF26, CCNF, UBE2T, TOP2A, KNL1, SPC25, SCARA3, RAD54B, MNS1, PHF19, KIF22, DNA2, C18orf54, CDCA8, VTN, KIF20A, CDKN3, TCF7L1, ZNF695, TTK, CMTM1, SPDEF, DSN1, MCM6, ESPL1, TEX15, RBL1, FSTL1, PRR35, DHFR, SMC4, CDCA7L, TLN2, ARHGAP33, ENTPD1, CDK1, FBXO43, NEMP1, CDC6, CHAF1B, UPK1B, DCLRE1B, MASTL, TRPA1, PARPBP, HSD17B6, BRIP1, TERT, PIMREG, CCDC14, SLC43A3, ZNF649, AUNIP, KPNA2, SHCBP1, CCNE2, FAM111B, RUMY1, ADORA1, STARD8, SEMA3E, RAD54L, RAD51AP1, MCM4, NUP107, PSMC3IP, ZBED3, CENPN, SHMT1, SCML2, SLC25A40, KIF11, GATM, FADS2, FZD1, CENPA, GLI2, MXRA8, NUP205, MAZ, BUB1, KIF18B, CHAC1, IFITM2, TMEM184A, BUB1B, PCK2, GGT5, RMI2, LIN9, MMS22L, DDIAS, MCM7, HAT1, FIRRM, CEP55, PRTN3, GNAO1, DNAJC9, PLEKHG6, ARHGAP11B, KISS1R, MYO1B, CKAP2L, ZNF273, WDR62, GEN1, TNNC1, GPX8, KNTC1, BRCA1, RIBC2, C21orf58, CA2, DTL, CKS1B, CSPG4, NUPR1, FAM216A, BARD1, CENPE, ZNF551, TLCD4, FLI1, NDC1, EXPH5, ZNF519, CACNG4, HOXC12, AURKB, NOL4, FHOD3, WDHD1, IMPA2, SGO2, ASNS, UHRF1, TMEM97, MSH5, NTRK2, PPIH, SLF1, SAMD11, COL5A1, KIFC1, NUP35, ARHGAP19, HMGB2, CENPI, KLHDC3, DMC1, CIT, NCAPH, E2F2, PON3, CDK2, NUF2, LMNB2, CENPF, ORC6, FOXA1, MAD2L1, TUBA4A, DUSP2, FANCD2, CDH11, EME1, CDT1, MCM5, ZNF100, HJURP, TEX30, CHRNA5, ARHGEF39, FIGNL1, NCAPG2, PPP2R2B, CENPL, MSH6, HIRIP3, WNT6, TFAP4, CDC20, WDR76, EXO1, MCM8, SOX18, XRCC3, TMEM109, ZNF90, NT5M, MELK, SCNN1A, SAPCD2, ANKLE1, CHEK2, CEP72, POLE, EFHD1, SSRP1, NINJ2, DEPDC1, SASS6, HELLS, KIF15, ATAD5, HMGN2, CENPO, ITGB3BP, SPARC, ATAD2, NPW, RRM2, MTHFD2, KIF2C, SNCA, ART5, MYO19, SPN, FBXO5, DHH, ERLIN1, TINAGL1, CENPU, KIF20B, BLM, PRR11, POLQ, EZH2, RRM1, NCAPD2, LMNB1

Column: 13059_2025_3667_MOESM3_ESM.xlsx-Overlap_with_Fischer_2017-Unnamed_1
Genes (22): BAX, RPS27L, GDF15, NINJ1, SESN1, PGPEP1, SYTL1, CDKN1A, GASK1B, DDB2, FDXR, RRM2B, AEN, ATF3, TRIM22, GRHL3, BBC3, PLK2, ZMAT3, PHLDA3, BTG2, MDM2

Column: 13059_2025_3667_MOESM3_ESM.xlsx-Overlap_with_Fischer_2017-Unnamed_2
Genes (56): ZNF561, CYFIP2, INKA2, MICALL1, NINJ1, BLOC1S2, TP53INP1, TRIAP1, BAX, GADD45A, ASCC3, PGPEP1, AEN, SLC12A4, PPM1D, LAPTM5, NTPCR, PRDM1, XPC, ASTN2, HSPA4L, ATF3, PLK2, DRAM1, SESN2, TM7SF3, ZNF219, EPHA2, MDM2, TNFRSF10B, FAS, ACER2, PLK3, BTG2, POLH, ZMAT3, GDF15, CDKN1A, PHLDA3, RRM2B, RPS27L, RRAD, KITLG, DDB2, TRIM22, CES2, TIGAR, FDXR, SESN1, BBC3, CD82, GASK1B, DNAI3, TGFA, ZNF79, ABCA12

Column: 13059_2025_3667_MOESM3_ESM.xlsx-Overlap_with_Fischer_2017-Unnamed_6
Genes (31): CDKN1A, DDB2, RRM2B, DRAM1, FAS, PRDM1, BBC3, MDM2, IKBIP, SPATA18, GDF15, GADD45A, FDXR, TRIM22, TIGAR, PHLDA3, EDA2R, ZNF79, ACER2, SESN2, BTG2, ZMAT3, RPS27L, PLK3, ABCA12, SESN1, LAPTM5, MICALL1, CYFIP2, TP53INP1, TP53I3

Column: 13059_2025_3667_MOESM3_ESM.xlsx-Overlap_with_Fischer_2017-Unnamed_7
Genes (70): CES2, ASCC3, GASK1B, TP53INP1, SULF2, HHAT, ASTN2, ORAI3, TMEM68, ABCA12, PPM1D, DNAI3, ZNF337, TM7SF3, GADD45A, SLC12A4, BAX, INKA2, RPS27L, TNFRSF10B, TIGAR, LIF, FAS, ZNF219, ZMAT3, GRHL3, DRAM1, LAPTM5, PLK3, MICALL1, IKBIP, POLH, SERPINB5, PSTPIP2, HSPA4L, ZNF79, APOBEC3C, FOSL1, CYFIP2, BLOC1S2, FBXO22, PRDM1, ISCU, DDB2, SESN2, MDM2, GDF15, DCP1B, BBC3, ACER2, SPATA18, TRIAP1, GPR87, NINJ1, SESN1, PGF, CDKN1A, IER5, FDXR, PHLDA3, TRIM22, VWCE, EDA2R, BTG2, TP53I3, PTP4A1, TNFRSF10D, AEN, SYTL1, RRM2B

Column: 13059_2025_3667_MOESM3_ESM.xlsx-Overlap_with_Fischer_2017-Unnamed_9
Genes (12): TNFRSF10D, ARHGEF3, RPS27L, BTG2, RRAD, PLK2, PRDM1, HHAT, TP53INP1, IGDCC4, XPC, PHLDA3

Column: 13059_2025_3667_MOESM3_ESM.xlsx-Overlap_with_Fischer_2017-Unnamed_10
Genes (53): TP53INP1, DNAI3, ZNF79, PPM1D, PGF, VWCE, MAST4, DDB2, SERTAD1, ANKRA2, CDKN1A, TNFRSF10D, IKBIP, IER5, PHLDA3, BBC3, DCP1B, MDM2, ZMAT3, SPATA18, CDIP1, TRIM22, BTG2, GDF15, FDXR, TRIAP1, FAS, CCDC90B, SESN1, RNF19B, TNFRSF10B, SULF2, AEN, APOBEC3C, ZNF219, DRAM1, INKA2, RPS27L, PGPEP1, ISCU, CYFIP2, NINJ1, ASTN2, FBXO22, PRDM1, BAX, RRAD, IGDCC4, PLK3, TP53I3, EDA2R, BLOC1S2, POLH

Column: 13059_2025_3667_MOESM3_ESM.xlsx-Overlap_with_Fischer_2017-Unnamed_11
Genes (79): NADSYN1, BLOC1S2, TNFRSF10D, MICALL1, AEN, BBC3, PANK1, INKA2, CDIP1, TRIM22, FBXO22, KITLG, SESN1, VWCE, MIMS2, SULF2, PMAIP1, SERTAD1, POLH, GDF15, RNF19B, FBXW7, SPATA18, SUSD6, PHLDA3, DDB2, TM7SF3, NINJ1, FDXR, BAX, PTP4A1, EPS8L2, PSTPIP2, CES2, ZNF219, ISCU, CPE, DRAM1, BTG2, GRHL3, XPC, ZNF79, ZMAT3, CCDC90B, CDKN1A, TIGAR, PLK2, RRM2B, SESN2, DNAI3, ATF3, PGPEP1, DCP1B, ABCA12, RPS27L, TP53I3, CYFIP2, PPM1D, APOBEC3C, RRAD, ZNF337, PGF, MDM2, HHAT, MAST4, ANKRA2, ENC1, NTPCR, FAS, TNFRSF10B, IGDCC4, IKBIP, PLK3, TP53INP1, ASTN2, EDA2R, CMBL, ACER2, TRIAP1
